Paper: PMC12160603
Gene lists read by software from the paper's tables and supplementary files (Rummagene). Names were converted to human gene symbols, whatever the organism studied; row order is not kept.

Column: KONI_A_2516294_SM1414.xlsx-Table_S2-Table_S2_Sequences_of_primer_pairs
Genes (14): VAMP8, ATP13A2, CLN3, SNAP29, GAPDH, GABARAP, FEZ2, PIKFYVE, ADRB2, SRPX, STX17, CD276, PIP4K2A, PIP4K2B
